Paper: PMC12713167
Gene lists read by software from the paper's tables and supplementary files (Rummagene). Names were converted to human gene symbols, whatever the organism studied; row order is not kept.

Column: NIHMS2092643-supplement-1.pdf-1-Gene
Genes (7): ISG15, IFIT1, STING1, GAPDH, DDX60, IFI44, CXCL10
